Paper: PMC11148135
Gene lists read by software from the paper's tables and supplementary files (Rummagene). Names were converted to human gene symbols, whatever the organism studied; row order is not kept.

Column: 44320_2024_34_MOESM5_ESM.xlsx-TNBC_v_lum_cellLines-GENE
Genes (1520): NT5DC2 CARD8 AHNAK2 FNBP1 MSRB1 NFIX ANKRD26 AIG1 G3BP2 NTAQ1 GK EHBP1L1 SH3D19 JMJD8 ZNF587 PTPRS SDCCAG8 PUS1 MLF1 ZBTB44 NABP2 OCEL1 TRAPPC6A SLC29A2 TMEM14B PRPF40A HELQ FANCA SBF2 NT5C2 BKGD RECK SSBP4 ARAP1 SAMD4B SEC16A OSMR MTHFS CHD4 TBC1D23 TTL GLIPR1 BRF1 MET FLNB AMPD2 CFAP119 IL11RA MBOAT7 CROCC HUS1 ZNF638 MRPL43 BRWD1 DDB2 NARF ZKSCAN5 MTRF1 MAP4K4 MYO9A NDUFAF2 OPTN ABI1 APC2 EEF1D AFTPH HNRNPC ZCCHC10 CCDC92 RNF6 CAP1 ZER1 OPN3 RBM19 NUMB DEPDC1 AAK1 SUN1 CCDC125 SORBS3 FANCL KCNAB2 REV1 ZNF761 SLC38A6 FCSK STOML1 FBXO43 ANK1 NMRK1 SSH1 FAM13B ZNF718 PLPP1 SRGAP2 PSEN2 RPS6KB2 PTBP1 PEMT INPP4A SIRT2 UBIAD1 RBCK1 EXTL2 CEP72 HMGCS1 HSPG2 GMEB1 WDR89 SLC35A2 BET1L ZFHX4 GOLGA4 ATG10 MECR TMEM91 IRF3 EPB41L1 CALHM2 HMGN3 NAT9 CC2D1A ZC3H7B FAHD2A RERE LSM14B CARD10 ELFN2 ZMAT3 DET1 BLOC1S3 ZNF317 CPNE1 TNRC6B SPATA33 TTC9C COG7 PRMT5 TMEM42 ATF2 CFAP410 NCOR2 PWWP2A HAGH HMG20B PRELID2 CHLSN EPS8L1 ZFP62 ASCC2 GDPD5 TTC7B INCENP TRIM41 USO1 PPP6R2 ARL16 HDAC6 USF1 STX2 RPUSD3 ZNF431 STRN3 RAD54L2 TOR1AIP2 BBOF1 DPP3 GCC2 ARHGEF9 ATM SRSF6 SMARCB1 HNRNPU SHROOM1 TAF9 WDR55 NFE2L2 INVS CNNM2 GPCPD1 DMTF1 ZBTB45 SHMT1 AURKB DAG1 PBX1 NF1 ELAVL2 SCMH1 SDF2 PLEKHA1 ARMC6 MEAK7 XBP1 ABCC3 LDOC1 TRAPPC3 XPNPEP3 RNF167 MSH2 PTPN23 WDR25 TAF6 LIMD2 ZNF37A GRAMD1A PSCA ATP11C GPR153 CTBP2 CIT SRSF10 EFNA5 DDAH2 FAM3A POFUT2 NSFL1C GPR162 MFHAS1 PPIP5K1 ZNF749 VPS37B VCL VASH1 TOP3A ZBTB46 MYLK MFGE8 CUTC ZNF263 OXLD1 TRIM16 APBB2 ARHGAP17 EFEMP1 TARBP2 BAX DST PCID2 MIB2 LZTS3 MAP4K5 BCL2L2-PABPN1 C1D MTMR6 PCBP4 TPD52L2 SLC66A1 LRP8 BANP SULF1 TNFAIP2 CENPE HPS4 CFAP298 POU6F1 NUDT18 CCPG1 STIL SETMAR CCDC24 TPST1 ZNF786 YWHAH TM7SF2 POLB NCOA3 DOCK11 MOCS1 TNPO2 LIMA1 TMEM234 RELA SLC9A7 YME1L1 TMEM259 TCAIM RNF111 SKA2 SLF2 GOLGB1 HSF1 ZHX3 HMGN1 CSNK1G3 APOBEC3F EVA1C ZFTRAF1 FAAP20 TEAD1 C5orf63 VRK2 VEPH1 PRMT2IP NSMAF YIPF1 UQCC6 GOLGA3 ELP2 RBMS1 SEC23B AFMID CELF1 BCOR TCEA2 ERBIN STRAP SETD6 RBM6 ENAH FAT1 STAMBP PRMT1 HPS1 RALGAPA1 TLE3 BCL2L1 ENTREP3 SRD5A1 RWDD1 IARS1 LAS1L TTLL5 UBQLN4 TRMT10B TBC1D7 DOP1A HECTD1 CAMKK2 TTLL7 PFDN5 TXNRD2 MYO5A FAM89B NOL3 USP53 SPATA7 SPIRE1 ZSWIM8 HDAC11 FAM120AOS CNDP2 SERPINB6 SHF SECISBP2 PDLIM5 MBD3 PPARA PLEKHO1 GUSB EXO5 EMILIN1 TASOR CHCHD4 SPOP ZC3H13 BORA DDX50 ARB2A ZNF383 FAM219B COPB2 SENP1 PLPPR2 EPC1 NXPE3 KIAA1217 ZBTB38 MTDH COPZ2 SYNRG RABGAP1L SMAD2 WDR20 CDKN2A RNASEK EIF1AD ACTR8 RUSC1 WDR53 RPS6KA4 CISD1 ACD GOLGA2 TRAK1 PXN RNPS1 ARHGAP5 SYNGAP1 SAMD11 FBRSL1 HIPK2 ARHGAP26 WASF1 PLCB3 AP1G2 FNBP4 UBAP2L UROD PLEKHG4B CCSER2 GUCD1 TSPAN4 RAB28 MAN2A2 ZFYVE19 OSBPL8 MAP2 SSR4 SEC31A KRIT1 CEP55 NEK11 AK2 MAP4 NPHP4 NAA38 TRPC1 TTC28 SLC35B3 TUBA1A POLR1C MPRIP RHOF LRRC20 PGM3 SYNE3 FLNA ZBTB35 IMP4 COMT ATAD2B ACOX1 SYTL2 RIF1 DCUN1D2 CSTF1 USP13 ACAP1 SMIM7 CERT1 ARFIP1 L3HYPDH NR2F2 ST7 TRIP6 PCNX3 CCNT2 ABL2 HTATSF1 CACNA1C HDAC5 ZRANB3 ZNF512B GEMIN7 PLEKHM2 CIC MCEE BOD1L1 MIA3 USP36 CENPV ANKRD44 MPDU1 ST6GAL1 PLEKHG2 VEZT SMUG1 OGG1 MYO18A FHL2 FNIP1 TAF5L OAZ3 BNIP2 RCC1 NFE2L3 TRPS1 XKR6 SH2D4A R3HDM1 SUPT20H HEATR6 ZDHHC4 PLPP5 EEF2KMT TRAIP KREMEN1 VCF1 VPS37A SUSD1 SLAIN2 DBT CHRNB1 POGK UBE2D3 SPCS2 MYBL1 VRK3 EXOSC2 CEP68 SPHK1 SZRD1 AHCY FMR1 USP8 WDR13 ANKRD9 PRC1 HAGHL DEF8 BRD7 TBC1D25 BCL9L TMEM175 WDFY3 KIF7 PPIP5K2 SMG6 CEP164 ZNF532 MYADM ZNF43 PLD3 TSC1 GABPB1 SLC12A9 NAA60 ALDH6A1 SCAND1 SIPA1L1 DENND4A RBIS MTX1 SMARCC2 BTRC EFCAB14 COX7C NCEH1 PTBP2 TM9SF1 MIPOL1 LOXL3 DCAF11 EP400 LIMK2 MEIOB NFIC LY6K SLC68A1 RNF138 GTF2H1 TUT7 FNIP2 ZNF180 TSC22D4 DYNC2I2 LETMD1 ENTPD6 ZFP1 GPANK1 CDIPT ZNF215 SLC9A6 CTSL SLC25A19 MCM4 ELOB UBL7 METTL6 CNOT7 PBX4 LETM2 DNM1L DFFA RGS3 PHF3 NAXE RHPN1 ZNF205 MARK2 CABIN1 PCMT1 ANAPC5 NECTIN2 ELK1 LY6E REV3L BZW1 FKRP ANAPC16 ERLIN1 TMEM129 PDCD4 TMUB2 TTF2 ATG16L1 DNASE1 DPP7 EIF3B CEP57L1 MCRS1 TAF1C AKIP1 DDIT3 DENND6B CDK11A SNRPB CDC42EP1 ZXDC TTC31 TUG1 POLM MXD3 CTNND1 TMEM126B CLCC1 PIAS2 UGP2 MGAT1 ZNF550 APOO UBE2J2 PCSK7 MXRA8 GART PDGFA TACC2 CEP57 RBBP4 TECR USP25 ZNF45 H2BC11 TMED5 SLC4A7 SMAD6 PEX26 SPAG9 RBM33 PFKM MYO1B PHPT1 COA1 ZNF35 PRMT7 ATP6V0A1 WDR47 RHBDD3 DUSP28 CREB3L4 NAA20 HUWE1 ZNF644 CASP1 GPSM2 LIG1 ACAT1 YPEL5 RALGPS2 ZC3H11A RSU1 STARD3NL SHFL PABIR3 PRIM1 TMEM127 PIGA DIMT1 PML TGOLN2 CABYR CAMLG ESPL1 THEMIS2 EIF5 PYGO2 UAP1 TNK2 DDHD1 PSPC1 BRPF1 ANKS6 MICALL1 MPI ATL2 LUC7L3 DERL3 RBM3 YBX3 SFI1 SLC29A1 DVL1 RFX2 PHYKPL ANKRD28 RUNX2 ZNF618 PRDM5 NPAS1 ZFP90 UPP1 BOC ADPRH KIF13A DROSHA MLH3 MRFAP1 CCHCR1 ATP2B4 ROBO3 GBA1 NFIB STUB1 TRA2A ASXL1 MACROH2A1 PLTP UBE3A PRKRIP1 PNPLA8 MTSS2 ARFIP2 IFT22 MSL1 HNRNPA1 CTBS GRB10 SDR39U1 RPP30 INTS6L YTHDF1 RPS24 PARP6 METTL23 PCNX4 HMBOX1 CCDC90B BPNT2 PDIA5 PHC1 DCAF10 RGS19 SMC4 THTPA ACSL3 DVL3 PQBP1 PANK1 TMEM198 TMUB1 MBNL2 CARD19 CGB5 BAHD1 ARHGEF10L MEGF8 GIPC1 PITPNM2 OBSL1 FBLIM1 DHRS13 PTPRG MAVS CYP20A1 PARK7 ZSCAN32 PPP3CC EVI5L VPS53 ZNF439 RWDD3 PHOSPHO1 UBE2G1 NMRAL1 CLASP2 LRRFIP1 MGAT4B DNAJB6 SLC30A6 WASHC2C AGBL5 COL12A1 EME1 UPF3A OGDH OXR1 SETD1B ARHGEF7 ZNF419 COMMD6 CLDND1 B4GALT3 TRIP12 PGP NOPCHAP1 CDC42SE1 NDUFAF6 BCS1L ADAM15 CDCA7L AIRIM DALRD3 TRIM14 GUK1 FBXL19 ZNF646 COMMD5 MKNK2 ECT2 C19orf12 NOMO1 RPL22 HNRNPH1 MRPS7 FAAP100 ENDOV PDPR RUNX1 SGSM2 HDAC9 TUBB2B TSPAN17 SLC25A40 TATDN3 BAG6 MOK PGPEP1 NAIF1 GMPR2 LTAP1 DDIAS TFPI HLA-B FAM149B1 MUC1 SLC46A1 MPPE1 RNF13 FERMT1 RHBDD2 CA5B ICAM3 PIGO LPAR1 ELP5 S100A16 LDB1 CSNK2A2 PPFIBP1 SIGIRR AHDC1 DOCK9 TRIQK IL1RAP TSLIG1 RNF24 SMIM19 USP10 ARHGAP33 USP20 CSNK1E PSMD2 SPTAN1 THUMPD2 PTPN18 MBNL1 PIGN CAPN15 ROBO2 PICK1 IFT52 JUP HOXB3 SPIN1 SDF4 HRAS PKM MAPRE3 OTUD4 KLHL5 MEIS2 SHISA4 SIX5 MANBAL SEC24B MIS12 USP3 DMWD PLCB4 KCTD17 THUMPD3 GLMP ZNF25 SLC24A1 BMPR1A TTC3 ZNF530 DCP2 KLHL24 CDC6 ATG13 CACTIN PINK1 ABLIM3 ACOT1 ERI1 FNBP1L KPNA5 TENM2 FN1 PLEKHA6 SP140L FXR1 EPC2 FDPS PARP11 NUB1 MGME1 UBR5 NBPF3 RBFOX2 ADGRL1 ZFP69 PAM MYH10 ICAM5 UIMC1 TOR2A IFT81 RBM15 UBXN8 SLC50A1 ZNF451 SENP6 FKBP11 SPIN3 CA12 FSTL3 AKAP11 EVC SLC52A2 ATRN CNIH4 RAP1A PRKAG2 PPP4C TFDP1 TANGO2 PTP4A3 SIPA1L2 NBPF9 HEXD GLCE SAMD10 SYNGR2 NLRX1 CEP131 KLHL7 ZNF7 DENND5B CENPI HGSNAT AUTS2 GALNT16 VIPAS39 HYCC2 PISD AKR1A1 TP53INP1 PPP3CB VLDLR SLC25A14 CCDC149 PMS1 MEIS3 CD46 ZNF195 CIRBP SLC19A1 ULBP1 C18orf21 PSMG1 LRRC23 SRSF7 SNED1 NSMCE2 ZNF561 FAM20C PCGF5 PRR11 THUMPD1 ZNF821 HOXC4 CCDC15 FGFR1OP2 ACTR3B ARHGAP44 DNAJB2 SPG11 C6orf89 CDH24 UTRN KIAA0930 CANT1 TXNL4A MAGED2 CDHR3 HNMT TMEM201 MBD1 AXL MEN1 SCAMP3 SUGP2 CD47 AKAP9 TRERF1 DIDO1 TRIM26 GFPT2 WDR27 POLI ZFAND5 HMGA1 BRCA1 SMCO4 PCYT1A NISCH LRRC14 ZDHHC21 XRRA1 ZFP69B NUF2 ATG9A MFN2 GATC DENND2B SLC35C1 TCF19 NDEL1 SCAI PRIMPOL MADD CYB561A3 SYNJ2BP ASIC1 PCF11 KRR1 RNF14 SNRPE INTS13 MTRR RAB18 SUMF2 MICALL2 LTBP4 OARD1 AGAP2 CHID1 ZIC5 WARS1 MAP2K7 ZNF462 SAXO6 KMO EPN1 DCTD PFKFB3 CDC14B CSAG1 SRSF11 CIART EBPL ARHGEF11 RIC8B FUZ ADGRB2 CPSF4 APP ACADVL ZNF776 POLD4 CDC42EP3 MAP1LC3A HMCN1 SLC7A6 SF1 SSNA1 CASK ZDHHC7 MTMR3 ZWILCH TMEM116 SOCS7 KNOP1 WNK1 NUCB2 RPL10A EPS15L1 DRAM2 HNRNPA3 PIKFYVE RMDN1 AFF3 BTBD6 WWOX RPL8 RAB23 RPP38 CTSA XYLB RREB1 PHKB LRRC24 SHC1 HMMR FAM86B1 SYNC BMAL2 ATXN2L DPF1 POLR2G ABCB9 TBC1D8 MTFP1 APTX MAGIX TPM1 PLEC CAPRIN2 MIOS SEC14L1 HCFC1R1 RSRC2 TJP1 SEC13 GAPVD1 MLPH RAB34 FSIP1 UXT PABIR2 PLOD2 PPP1R12A ESCO2 SLC25A36 FKBP1A EPOR C14orf93 INF2 SCAPER ZMYM1 ERI2 UBE4B ZBED11 HNRNPR RAPGEF1 CDC42BPA ICMT DSN1 HS3ST3B1 MFSD11 GCDH WHR1 JOSD2 MRPS6 CCDC88A ADCK1 SH3RF2 ANAPC10 FANCE QTRT2 FBXL15 MAN2B2 PPP1R35 TIAL1 BMAL1 PICALM ZNF655 AZIN2 CRAT SUPT5H TOP6BL UCKL1 TGFBR3 DNM1 LRP11 MTRF1L TCF3 CXorf38 SURF2 EPS8L2 ZNF302 WDR90 CYB5R2 NFE2L1 MICAL3 OSBPL6 NRBP2 TATDN1 ANTKMT STAM2 MAN1A1 PLEKHH3 UNKL CCAR1 MARK3 PEX13 MBP E2F3 DRC8 DSC2 NF2 SLK MPHOSPH9 PTOV1 CENPO FAM156A TBC1D9B KRT8 PDCD10 DVL2 PRSS23 MACF1 AKAP13 GUF1 TMCO4 ZNF211 ORMDL1 UBE2C CCDC122 PEAK1 NIN ZNRD2 FOXP4 TERF2 AP5S1 BACH1 QTMAN EHBP1 PYCR1 C12orf43 DHDDS NIPA2 DUS4L WASHC2A RHOC RBM4B CFAP144 CALCOCO2 EIF2AK2 MORF4L2 PHC2 DOCK6 NMD3 SYN1 HDAC10 ANAPC11 ADARB1 TCOF1 TAPBP OSBPL3 NMT2 FAM219A LSS ODF2L TMEM80 C1orf159 FBXO22 NLE1 C22orf39 CCDC51 ECI2 YWHAB ZNF626 CKB ADGRG1 KLC1 SLC38A1 ANAPC1 RAD21 AP2A2 NEK1 MTMR2 TROAP ZNF266 FJX1 SLC4A3 MRPL55 IFFO1 TCF7L2 PAQR5 MTCL1 TCEAL9 PCDHB12 ESYT2 ZC3H4 TERF1 GNPDA1 NR4A1 MAST3 PRRC2B CC2D1B MAP3K7 EXOC7 AP4B1 CCNL2 ZNF81 AHI1 USP54 DRC4 ARSG ZNF133 EWSR1 P3H4 CERS1 ZSCAN20 NFYA CD44 POMZP3 PARD3 RNF220 RPP40 RNF4 SRRM1 PHTF1 YAP1 PRR3 ZNF707 DNAH14 WDR62 CCP110 L2HGDH PAGR1 BIN1 C2CD5 BECN1 SMG7 PPT1 DNM2 GBA2 RNF146 MDGA1 SPINDOC THOC5 ELF2 INO80E NFYC ZNF384 MYL6 FGFR1 METTL8 TRPM2 SPOCD1 C8orf58 RHBDF2 HOOK2 CENPL CYB5D1 CLTCL1 PRPF40B LRRFIP2 SLX9 CNOT8 FBXW8 HSD11B1L NGLY1 SETD4 UBA2 PDP2 SERPINH1 AP1B1 RABGAP1 EMD KIAA1191 SPATS2 RER1 BOK DIABLO EPB41L2 TMEM18 KRT80 NID2 ACIN1 CEP44 RNFT1 EIF4G3 RGL1 LCORL MTFR1L REPS1 GRK4 ZNF200 RPS2 PRRC2C ZNF140 HEATR1 ACTN1 TSPAN14 CNPY3 FAM168B IGFLR1 GAA PRMT2 ADD3 BRSK1 ZNF197 ZNF79 FXYD5 IMPDH1 MSI2 EFNA1 FIGNL1 YDJC TINF2 ITGB1BP1 WDR26 ZNF814 MCM3AP FMNL2 KMT2C ZFTA PPT2 RDX DIAPH2 S100A4 HOXC10 ZNF33A ANXA11 SLFN11 RUBCN FGFRL1 MCRIP2 CLSTN1 ACBD5 TNRC6A SERPINB8 ZDHHC14 FBLN1 ROBO1 ZC3H12A DPH1 LMF1 BCAP29 MRTFA SLMAP MXRA7 ARIH2 ATXN2 TENM3 UCHL5 MICB CUTA RPSA TTC32 ZNF181 CDK10 CHD9 B3GALNT1 SLC9B2 BPTF CLINT1 DNAJC4 TMCO1 RBM26 CBY1 TYSND1 HYCC1 PBRM1 ZDHHC3 SHKBP1 HDHD3 PTMS RNASEH2C GSN SMC2 TSACC DCAF17 FBXO36 RPS6KC1 NEDD4L MTERF4 TLE1 FGFR3 SLC25A23 WTIP COL1A1 APLP2 RSPRY1 ARVCF ACAA2 SYNE1 ADNP METTL5 CPS1 GPBP1L1 SETD9 QSOX1 LYST RPL18 RRP7A GPR157 WIPI2 ANO6 UXS1 ANKRD11 SLC25A10 NDUFB4 SPHK2 PTPN14 GON4L NRSN2 PHB1 NBEAL2 BRD10 SLC39A3 TMEM184B PRKAB2 MAP3K11
